Paper: PMC3177004
Source: Rummagene, which extracts columns of genes from supplementary tables. Genes are given as human symbols even where the study used another organism, and not in the table's order.

Column: v1.xml-Table_1-Films
Genes (6): ATP5PF, F5, F7, F8, F2, F3
